Gene lists read by software from the paper's tables and supplementary files (Rummagene). Names were converted to human gene symbols, whatever the organism studied; row order is not kept.

Genes (6): CCT4, CXCL13, GAPDH, MTDH, PSMD2, RAB27A
Column: 10238_2024_1372_MOESM1_ESM.docx-0-Gene

Paper: PMC11127859
